Paper: PMC12653777
Source: Rummagene, which extracts columns of genes from supplementary tables. Genes are given as human symbols even where the study used another organism, and not in the table's order.

Column: jpm-15-00505.nxml-Table_1-Gene
Genes (9): ABCB1 CYP2C19 CYP2D6 CYP3A4 CYP3A5 SLCO1B1 SULT1A1 SULT1A2 UGT2B15
